Paper: PMC9769059
Source: Rummagene, which extracts columns of genes from supplementary tables. Genes are given as human symbols even where the study used another organism, and not in the table's order.

Column: 12877_2022_Article_3702.nxml--No
Caption: The average score for subjects’ pressure ulcer prevention related knowledge was 7.08 ± **2**  Pressure ulcer prevention knowledge of care workers (N = 165)n (%)K14K15K12K1K4K2K3K7K13K10K5K11K6K8K9
Genes (9): KRT15, KRT7, KRT10, KRT3, KRT5, KRT14, KRT4, KRT1, KRT9
